Paper: PMC7560063
Source: Rummagene, which extracts columns of genes from supplementary tables. Genes are given as human symbols even where the study used another organism, and not in the table's order.

Column: 12859_2020_3785_MOESM1_ESM.docx-0-Gene
Caption: used a one-layer denoising autoencoder model comprised of an encoder and a decoder (Fig. **1**)  Additional file 1. Supplementary Information for the analysis. Table S1–S3 and Fig S1–S13 are included in the file
Genes (39): TMEM258 CTSL SLC4A1AP VDAC3 RBMS1 DENND4C GNPTAB GAPDH PDE8A ZFP36 AGPS ANO6 NAMPT SLC71A2 HLA-DPA1 IPO8 S100A9 MACC1 PSAP DDX1 HSPA8 TUBA1B SCD LARS1 ALOX5AP CLIC1 TXNIP DUSP1 SLC2A3 OLR1 EEIG2 ARL15 THOC7 ETS2 GPNMB CLPX IER3 IREB2 SAT1
